Paper: PMC11461968
Source: Rummagene, which extracts columns of genes from supplementary tables. Genes are given as human symbols even where the study used another organism, and not in the table's order.

Column: fphar-15-1460692.nxml-TABLE_1-Protein
Genes (42): MPO, LIPA, H2BC7, S100A9, SNX27, H1-2, ADAM8, H2AC4, IFITM3, SLC26A4, CDHR3, IFITM2, BPIFB1, SYT10, GGT1, H2AZ1, TMC4, LTF, SMIM5, H1-4, SCGB3A2, SDCBP2, SLC13A2, PGLYRP1, IFITM1, FBP1, H1-3, TMC5, S100A8, UBA6, PIGR, SCGB3A1, H4C1, CLCA1, GP2, PROM1, CAMP, H3-5, FTL, ITGAM, BPGM, CD177

Column: fphar-15-1460692.nxml-TABLE_2-Protein
Genes (30): MDK, UFL1, SRPRA, ESYT3, SQLE, UBTF, NDUFB10, AGPAT1, RTKN2, GPX8, SEC63, HOPX, NAE1, TMEM123, FBLN5, OAT, SSBP1, CYP4V2, COL1A1, REEP3, APLP2, SMPD2, TST, SRR, EHD2, SSR3, TMPO, LBR, RPS27A, SCRN2

Column: Table1.XLSX-Supplemental_Table_1-Unnamed_1
Genes (724): BST2, C4B, RPL29, CORO1C, PLSCR3, RPL36, LYN, RTN4, ITIH3, EIF3I, ANXA5, EHD1, RPL9, GNA13, SFPQ, DNAJA1, TOP1, CORO1A, RHOA, FTL, CSNK2B, GART, PSMA3, ATP1B3, PSMD2, SLC44A2, RPS24, GDA, PGD, TMED9, SNRPB, PCBP2, ITGAV, KRT5, RAB5C, PLEKHO2, RAB5B, RPL27, PRDX1, GCA, PSMD3, RPL8, RAP1B, AQP1, ANXA11, RPS11, PSMC3, MTHFD1, EIF3L, ANXA1, CYFIP2, GLUD1, CD14, CTSD, ITCH, CTSG, CAPNS1, UBE2V1, TALDO1, MTPN, KRT1, ARHGDIA, ITGB1, NPM1, ADAM10, MINK1, EEF2, PDCD10, YWHAZ, ARPC1B, UGDH, ATP6V1E1, FLII, RPS9, PKM, FMNL1, PHGDH, LAMP1, MIF, GOLM1, CYBB, KRT15, ARHGDIB, SLC16A3, GSTO1, RPL7A, CAPZA2, CS, CORO1B, DAG1, GNAS, TAOK1, RAB8A, COL6A2, KRT71, ATIC, HMGB1, FERMT3, TUBB, RPLP0, AP2A1, EIF5A, SLC29A1, MAN2A1, FGG, ALDH16A1, CLTC, CSNK2A1, COPA, ACTN1, GSR, S100A4, ADSL, RPL7, MMP9, CUL3, ACAT2, SF3B3, DDX6, VAMP8, PSMA2, RAB13, CSPG4, ACOT7, EIF3E, LNPEP, CD44, LCP1, DNM2, ACSL4, EMB, ANXA8, UBA1, GSTM2, SNRPD3, PSMB7, PGLYRP1, TRPV2, RAB12, CFL1, ANPEP, CCT8, P4HB, AP2B1, YWHAE, GYS1, PSMD5, TOP2B, CAT, RPL21, HNRNPL, EEF1G, RAB11B, MYADM, LGALS3, ATP6V1A, VAMP2, DNAJA2, MITD1, CSE1L, SERINC3, PPP1CB, PSAT1, ANP32B, ARPC5, CCT6A, SMPDL3B, SLC3A2, M6PR, OSTF1, PSMB5, PTP4A1, PSMB2, PSMA4, RPL30, ITGB2, YWHAH, HNRNPAB, ARRDC1, COL6A1, RPL17, CD9, ABI1, ACADL, DCTN1, ITIH2, PDIA3, SCAMP3, ELANE, PTPN6, TWF2, SND1, BANF1, RAB35, EHD4, SNRPE, RPL23A, COPB1, VTN, HNRNPA2B1, DSTN, ACTR1A, COL1A2, PSMB4, NME2, RPLP1, ANXA2, ECM1, EIF4A2, SFN, CDC37, ALCAM, CC2D1B, PPIA, KRT10, PSMD7, PLTP, DOCK2, RPL13A, C3, FN1, RAN, ESD, UBR4, MYO1D, TGM2, CHMP4B, RPL3, EIF4A3, YBX1, APOM, PPP2R1A, S100A9, CBLB, MSN, ATP6V1B2, CSNK1G3, CD63, UPF1, SRSF3, STK10, PFKP, ATG7, PSAP, ANK1, RUVBL2, YPEL5, EIF3D, VASP, TAOK3, TUBA1C, EIF2S1, ICAM1, RAP2A, IRGM, CASP6, HYOU1, FDPS, SSRP1, CR1L, ANO6, STIP1, CHMP2A, SAMHD1, RTN3, DOCK10, PADI4, NME1, ARHGEF1, COL1A1, NRAS, RPS6KA1, CD2, STXBP2, HSPA2, CLIC4, LY75, USO1, PGAM2, RPS3, TPM4, MAPK3, GRB2, SERPINC1, CCDC47, TMED4, HTRA1, HSP90AB1, FTH1, PTPRA, TNPO1, PSMD1, DDOST, PDCD6IP, PSMC4, MFGE8, GNAI2, ROCK1, LAMP2, RPS15A, TLR2, TUBB6, EIF3A, ALDH2, NT5E, SLC6A6, EIF3H, ASNS, RPL27A, PAFAH1B1, CAPG, PSME1, ACTR3, PSMB6, MDH1, TUBB1, CAPN6, PRKACA, ARF6, ITGA6, HSPA4, ACTR2, WDR1, SUB1, CCT5, THY1, DPYSL2, KRT77, ENO1, ALOX12, CCT7, GDI2, SSB, STAT3, FGA, XPO1, ABCC1, DHX9, EEF1A1, IDH2, CYFIP1, ANXA7, PSMD11, IDH1, CSNK1G1, HSPD1, CC2D1A, RPS19, MAPK1, CNP, TKT, MMP8, ARPC4, CD5L, CLIC1, FGB, PA2G4, GLG1, DENR, RPS3A, DIP2B, WASF2, PGM2, ATP12A, UGP2, CAPN1, EFR3A, ARPC2, COPS7A, FNBP1, CD177, CIB1, S100A6, HSPA9, TLN1, F5, CAPZA1, CAD, VWF, HNRNPA3, DOCK8, GALK1, LPL, ITGA2B, PSMA5, PRDX5, PSMD6, CD68, PSMD13, LRP1, ELMO1, HSP90AA1, STK24, PICALM, RPL10, ANXA6, ESYT1, DNPEP, PCBP1, EIF3C, EIF3F, CSK, GANAB, GM2A, PRMT5, RPS17, MYO1G, TRAP1, TCP1, TUBA4A, ITGAM, EFTUD2, PRKCSH, LCN2, COPS2, GRHPR, ITGA4, PSMA6, ANXA4, SH3GL1, RASA3, COPS6, PSMB3, PFKL, TSPAN14, PPIC, PEBP1, BSG, PACSIN2, AGRN, CAND1, MYO1C, YWHAB, MYL6, RNH1, RUVBL1, DERA, HSP90B1, PSMC6, GNAI3, GOLGA7, RPL15, EIF3M, PLOD1, RPS27A, KRT13, TAGLN2, RPS2, ITGA5, ALDOA, RPL12, SRI, RPL11, SLK, ITM2B, ALAD, RALA, RAC2, TGFBI, CD81, PRPS1, PPP3CA, RPL24, APLP2, CFP, CTSB, RPL6, HSPG2, DPP4, RNPEP, RPL18, SNRNP200, ALOX15, AP2A2, SNRPD1, EIF3K, HMGB2, KRT6A, DAAM1, BROX, ISYNA1, ACTN4, MYBBP1A, PYGL, SLC16A1, CSNK2A2, PGAM1, RPS13, HSPA8, ARF4, CAPZB, PDCD6, DYNC1H1, RAP1A, RAC1, APP, RPS7, PREP, SLC4A1, RAP2C, COPB2, VPS37C, SDC4, ACTR1B, F2, IQGAP2, FARSB, PSMC5, CPNE1, CAB39, RRAS2, GPX1, RPS18, IQGAP1, PRDX6, APOE, ATP1A1, DNM1L, AP2M1, STOM, GLIPR2, DHX15, SLC7A5, VIM, SLC44A1, CD47, SLC2A1, RAP2B, YWHAG, FLNC, CLEC2D, PSMA1, PPIB, B2M, HNRNPU, DYNC1LI1, SRGAP2, SRSF2, VPS29, RAB8B, TJP2, CNN2, PRDX2, IPO5, RPL31, PAICS, VCL, RPSA, RPS16, ACACA, PPP2CA, ADH5, COPG2, TPT1, TPM3, PSMB8, RPL18A, CD48, PLXNB2, IGSF8, ALDOC, NUCB1, PLSCR1, NRP1, RPL4, CALM1, HP, ACTB, PPA1, RPS20, PSMD14, VAT1, CDC42, LDHA, SLC1A5, GEMIN5, S100A11, ACTA2, BASP1, RAB21, RPL13, C5AR1, GNB1, PRKACB, ETFA, EEF1D, MPO, VCP, SPP1, PPP1CA, AP1B1, MYH10, PRMT1, RFTN1, SOD1, ARPC3, FBLN1, RPS23, RPS5, CPNE3, PLS1, IPO7, TSG101, NAPA, HNRNPK, EIF4A1, ITGB3, PFN1, GDI1, ATP6V1H, NCKAP1L, GNB2, EZR, TM9SF2, CAP1, RPS10, ACO2, FLOT2, XDH, JUP, RPL5, CMTM6, RPL14, NAPG, NAP1L1, TXNIP, DHX57, RDX, TUBA1B, ANXA3, PABPC1, VPS35, CD36, RPS25, EIF3B, SLC25A5, GSN, ALB, SLC1A4, CCT2, MVP, MMP12, TFRC, ILK, IGF2R, MYL12B, PRDX4, CCT4, KPNB1, NCSTN, HNRNPD, SNRPD2, TM9SF3, HP1BP3, KRT14, SLC2A3, PRKCD, MMP19, ADAM9, RAB2A, CCT3, PSMB9, TPM1, PTGFRN, LTF, HNRNPC, SPOCK2, PGK1, RPS14, DCTN2, ACLY, CDC42BPB, RPL22, PAG1, TPI1, ALDH9A1, PSMB1, LSP1, UBE2N, MGAT5, ACAA2, MYH9, KRT73, DDX3X, EVI2B, PLEK, PSMA7, CD82, FASN, CNDP2, AIMP2, NCF2, YWHAQ, S100A8, SDCBP, DOCK11, GAPDH, PRPF8, ALDH1L1, ATP6V0C, NUCLEOLIN, RAB10, RPS26, GRK6, PSMD12, RPS8, TUBB2A, CAMP, HSPA5, TUBB4B, RHOG, RHOF, LGALS3BP, VPS4B, NAPSA, GFPT1, TPP2, MDH2, AHCY, MARCKS, RPS4X, ACTG1, RPS6, FLNA

Column: Table1.XLSX-Supplemental_Table_2-Unnamed_1
Genes (111): TFAM, FMNL1, CEACAM1, H4C1, LIPA, IFT122, APOB, RAB23, TMEM67, ALDH3B1, SERINC3, H1-3, COMMD3, KRT19, SCN2A, PLET1, ITGAM, CTSD, CHAD, IFITM2, SCGB1A1, NAPRT, UBA6, MAPK1, SMIM5, FERMT3, PROM1, VAT1, FUS, SDCBP2, PRUNE1, ISG15, PSMB10, CELSR3, H3-5, MLPH, BPIFB1, TMC5, FTH1, ABCG2, SLC28A3, CGN, NHERF1, SLC13A2, CDHR3, S100A9, H2AZ1, CAPN7, KRT7, CD68, KRT8, CD14, GALNT6, GGT1, CIB1, PIGR, MFGE8, ARHGAP18, H1-2, SUSD2, PLSCR1, STEAP4, GP2, LGALS3BP, PGLYRP1, CA1, LGALS3, FBP1, SLC26A4, CLCA1, SYT10, IFITM3, H2AC4, PLAC8, PSAP, FTL, BPGM, CAMP, CFTR, MUC4, CACNA2D1, S100A8, H1-4, NCKAP1L, APOC3, CP, H1-1, CLN5, IFITM1, CD82, MACROH2A1, ALOX12, CYFIP2, SNX27, CD5L, GPRC5C, SCGB3A2, MPO, TMC4, BASP1, CORO1A, ADAM8, CD53, SLC5A9, LTF, SLC44A4, H1-5, CD177, H2BC7, LYN, SCGB3A1

Column: Table1.XLSX-Supplemental_Table_3-Supplemental_Table_3_The_protein_signatures_exclusively_expressed_in_exosomes_from_Scnn1b-Tg_or_WT_mice
Genes (74): RB1CC1, FAABTP, ALG3, PHLDA3, DOCK11, DNAJB12, ITLN1, GPNMB, TAP1, OLFM4, EMC6, JCHAIN, DNAJC2, COG5, TNFAIP8, VAPB, PTPRN2, VPS26C, ESYT2, STXBP6, CCDC159, RUFY1, ATP6V0D2, PORCN, OSGEP, RHAG, ELANE, SLC2A3, SNRPA, RHO, GK, TLK1, DERL2, MMP9, ATP12A, GLA, ARL6IP4, FCN1, MMP12, TUSC3, TLR4, LIPH, ADGRG6, NAAA, SNCA, CDHR1, KRT32, SCIN, FNDC7, MBOAT7, DNAAF5, PODXL, RAB37, TC2N, STEAP3, SMAD1, GHDC, PRTN3, PLIN4, LNPK, SLC35B1, MAGI2, TMEM260, TMEM254, F5, EVI2B, ACOX2, PLEKHG5, DHRS11, SRD5A3, ETFDH, CTSG, ADAM17, CD300A

Column: Table1.XLSX-Supplemental_Table_4-Unnamed_1
Genes (104): GSR, S100A4, SUB1, PLG, APOC3, GPX3, HSPA8, APOD, CHIA, TLR2, CD5L, CSF1R, SFTPA1, LIPA, APOA4, ORM1, GCA, FGG, CAMP, C5, PROC, CHI3L1, EPX, TKT, S100A8, CD34, PKM, HSPH1, PON1, CFD, SELENBP1, MIF, MYADM, ITIH1, LGALS3, TPI1, PSME1, HNRNPC, PRDX5, LBP, RSU1, LDHB, SFTPB, C3, HMGB1, CRP, RAN, BPIFB1, APOA1, LCN2, FETUB, PEBP1, ADH5, LTF, COTL1, DSP, FGA, APOE, HSP90AB1, ACTR3, AZGP1, AMBP, APOA2, CTSD, ARPC4, HGFAC, TUBB2A, ADIPOQ, APOM, HSP90AA1, CD14, S100A6, APOC1, MRC1, CRIP2, C8A, POSTN, CFL2, PGLYRP1, NME2, ARPC1B, C8G, PSME2, PGK1, C1QA, CFB, APOB, SERPINA6, PRG2, SOD2, GC, ASAH1, FN1, SERPIND1, TOLLIP, RHOA, FGB, GPLD1, DMBT1, IGFBP2, MST1, F10, STAT6, S100A9
